Source: Rummagene, which extracts columns of genes from supplementary tables. Genes are given as human symbols even where the study used another organism, and not in the table's order.

Genes (19): CCR2 CCR8 CCR10 CCR4 CXCR4 CXCR6 CXCR2 CXCR1 CCR5 CCR6 CX3CR1 CCR3 CCR1 CXCR3 CCR9 CCR7 XCR1 CXCR5 ACKR3
Column: srep13574.nxml--Chemokine_receptor
Caption: mRNA levels were increased at least 2-fold in H1299-EGFR-L858R cells compared with H1299-EGFR-WT cells (**Table 1**)  Fold changes in chemokine receptor expression in H1299-EGFR-L858R versus H1299-EGFR-WT cellswithout EGF stimulationCXCR1CXCR2CXCR3CXCR4CXCR5CXCR6CXCR7CCR1CCR2CCR3CCR4CCR5CCR6CCR7CCR8CCR9CCR10XCR1CX3CR1

Paper: PMC4559673
